Paper: PMC3184096 (part 1 of 2)
Source: Rummagene, which extracts columns of genes from supplementary tables. Genes are given as human symbols even where the study used another organism, and not in the table's order.

Column: pone.0024950.s004.xls-up-regulated_genes-Supplementary_Table_S4a_List_of_up-regulated_mRNAs_identified_via_microarray_analysis
Caption: the two xenograft lines were examined for differential mRNA expression. As shown in the **Table S4**  List of up/down-regulated mRNAs identified via microarray analysis. (XLS)  Click here for additional data file
Genes (299): ABCA13, ABO, ACADL, ADAMTS1, ADGRL4, ADRA1A, ADTRP, AGXT2, AK4, AKAP12, ALDH1A1, ALDOC, ALKAL1, ANGPTL4, ANKRD60, APLN, AQP11, AQP4, ASB2, ASIC2, AVPR1A, B3GNT4, BAMBI, BASP1, BDH2, BEX5, BRME1, C6orf141, CA13, CA3, CACNG4, CARD18, CASP1, CBS, CCDC183, CCL2, CCR4, CD1E, CD36, CD68, CEACAM21, CHST2, CIART, CLEC1B, CLIC3, CLIC6, CNGB3, CNIH3, CNTFR, COL5A2, COL8A1, COXFA4L2, CSN2, CSRNP3, CST11, CSTA, CXCL13, CXCL8, CXCR4, CYP1B1, CYP26A1, CYTH4, DCAF4L1, DGKG, DIO2, DKKL1, DLX2, DLX5, DNAH5, DNAJB7, DNER, DOCK8, DPYSL3, EDN1, EDN2, EGLN3, ELMOD1, ENKUR, EPHA3, EPPIN, ERO1A, ERVH48-1, FABP2, FAM110B, FAM47B, FAR2, FAT2, FCRL3, FGF20, FGFR1, FMN2, FOS, FSIP1, FST, GABRA2, GABRA6, GC, GDA, GDF3, GIMAP1, GJA1, GLDC, GPER1, GPR82, GPR88, GPX6, GSTA1, GSTA5, GSTM3, GUCY1A2, GYPB, HAND2, HAS1, HAVCR2, HBA1, HBA2, HBD, HBQ1, HIC1, HJV, HK2, HMOX1, HOXD10, HSPA6, HSPH1, HTR1A, HTR3B, HTR3C, ID1, IGF1, IGFBP5, IL3, INSRR, ISL1, KBTBD12, KBTBD8, KCND1, KCNJ2, KCNJ8, KCNK10, KCNK17, KIAA1549L, KIT, KLF7, KLK8, KRT1, KRT19, KRT27, KRT33A, KRT73, KRT83, KRTAP12-2, KRTAP3-3, L3MBTL4, LAMB4, LDHAL6A, LGALS14, LGI1, LIN7A, LPL, LRRC19, LRRTM4, LTB, LYPD6, MAGEA11, MAGEB6, MAN1A1, MAP1B, MAP2, MCCC2, MEX3A, MMP2, MMP27, MMP8, MS4A2, MSN, MT1G, MYBPC1, MYF6, MYH7B, MYT1L, NALCN, NBL1, NCAM2, NDNF, NECTIN3, NHLH1, NKX6-1, NLGN4Y, NLRC4, NMNAT2, NMRK2, NOL4, NPY1R, OR1A1, OR2V2, OR2W1, OR3A2, OR6K2, OSR1, OTULINL, OTX2, P4HA1, PADI1, PADI4, PAMR1, PAQR5, PDE4B, PDK1, PFKFB4, PI15, PIK3CG, PIWIL3, PLA2G12B, PLAAT3, PLK2, PLOD2, PLXNA4, PNCK, PNLDC1, PODNL1, PPBP, PPFIA4, PPP1R18, PPP1R36, PPP4R3C, PROM1, PRRX1, PRSS35, PTEN, PTGS1, PTH2R, PYHIN1, RAB31, RASAL2, RELN, RGS16, RGS18, RHAG, RLN1, RYR2, S100G, SAMD3, SCRG1, SEMA6A, SEMA6D, SEMA7A, SEPTIN1, SEPTIN4, SERHL2, SERPINB11, SERPINF1, SFXN3, SGK2, SH3TC2, SLC16A10, SLC16A3, SLC17A2, SLC24A3, SLC2A2, SLMAP, SLN, SMC1B, SNAP25, SNCA, SOX9, SPACA7, SPAG4, SPOCK2, SPRR4, SPRY4, STC2, SYCP2, TBX22, TBX5, TEAD2, TEX13A, THRSP, TLR2, TLR7, TLX1, TM4SF18, TM4SF4, TMEM132B, TMEM45B, TMEM47, TMSB10, TNF, TNS1, TRIM64, TSHR, TUBB1, ULBP3, UNC79, VEGFA, VWA5A, WDFY4, XG, ZNF385B

Column: pone.0024950.s004.xls-down-regulated_genes-Supplementary_Table_S4b_List_of_down-regulated_mRNAs_identified_via_microarray_analysis
Genes (547): A2M, ABCA1, ABCC8, ACMSD, ACOXL, ADAMTS20, ADAMTS6, ADAMTSL3, ADGRB3, ADGRE3, ADGRF1, ADGRF5, ADGRL1, ADH7, AGR2, AGR3, AGT, AHR, AIPL1, AMBP, AMMECR1, ANKRD34A, ANKRD45, ANO1, APOBEC3G, ARMC3, ARMCX1, ARMCX2, ARMCX3, ARMCX4, ARMCX5, ARRDC4, ASB5, ASGR1, ASPHD2, ASZ1, ATF7IP2, ATG2B, ATP10D, ATP12A, ATP2A3, ATP6V1C2, ATP8B4, B3GNT3, B4GALNT2, B4GALT6, BANF2, BDKRB2, BEND6, BEX1, BEX2, BST2, BTC, BTN3A1, BTN3A2, BTN3A3, C1orf54, CACNA2D1, CACNG6, CALCA, CASP10, CCDC102B, CCDC185, CCDC3, CCDC88A, CCL3, CCN2, CCRL2, CD1A, CD207, CD69, CD79B, CDH10, CDH13, CDIN1, CDK6, CEACAM1, CEACAM5, CEMIP, CEP126, CEP85L, CFAP300, CFAP54, CFAP91, CFTR, CHD5, CHIC1, CHST1, CHST8, CHST9, CIB4, CIBAR2, CKMT1B, CLEC4G, CLIP4, CLSTN2, CNGA1, CNN1, CNTN4, CNTNAP3, CNTNAP4, COL1A1, COL2A1, COX7A1, CPA6, CPNE8, CPVL, CRH, CRIPTO3, CRTAC1, CRTC3, CSPG4, CST1, CST2, CTSO, CTTNBP2, DACH1, DAPK1, DCBLD2, DCDC2, DDC, DDIT4L, DDX4, DEFA5, DEFB103A, DGKB, DIAPH2, DKK3, DLEC1, DLGAP1, DLK2, DLX4, DMKN, DMRT3, DNAAF9, DNAJC5G, DPY19L3, DSCAML1, DZIP1L, ECHDC3, ECM2, ECRG4, EDNRB, EFEMP1, EFHB, EIF5A2, ELOVL2, EMX2, ENTPD3, EPB41L2, EPGN, EPHX4, ESRRB, ETS2, ETV1, F9, FABP5, FAM184A, FAM3D, FAM81B, FAM9A, FANCD2OS, FBN2, FDCSP, FERMT1, FEZ1, FGF14, FGF17, FGF5, FGR, FHAD1, FNDC1, FOXD1, FOXD2, FOXO1, FRAS1, FREM1, FRMD7, FRMPD4, FSTL4, GABBR2, GABRR1, GALNT12, GALNT13, GALNT8, GASK1A, GBP3, GCH1, GCSAML, GJB5, GLB1L3, GLI2, GLIPR1L1, GMCL2, GNG11, GNG3, GNG4, GP2, GPX7, GRAP2, GRIN3A, GRM1, GRM8, H2BC1, HECTD2, HECW1, HERC5, HHAT, HHEX, HKDC1, HLA-DMB, HLA-DPA1, HLA-DPB1, HLA-DQB1, HLA-DQB2, HLA-F, HOXA9, HOXB5, HOXB6, HOXB8, HOXB9, HOXD1, HS3ST5, HS6ST3, HYAL1, IFI44, IFIT1, IFIT2, IFIT5, IFITM1, IGFBP7, IGSF21, IL13, IL1A, IL1RAP, IL22RA1, IL2RB, IL4, IL4R, INSL6, IRAK3, ITGA2, ITLN1, ITLN2, ITSN1, JCAD, JRKL, KCNE3, KCNH6, KCNH8, KCNJ12, KCNS1, KIF6, KL, KLHDC8A, KLHL1, KRT222, KRT6C, KRT7, LAMB1, LAMC2, LAYN, LCA5, LCN6, LEFTY2, LGI4, LHX9, LILRB1, LOXL4, LPAR4, LPCAT2, LRRIQ1, LTBP4, LUM, LY6H, MAB21L4, MAMDC2, MAP1LC3A, MAP3K20, MAPRE2, MARCHF4, MARK1, MECOM, MICB, MLF1, MMP3, MOCS1, MORC4, MPPED2, MSR1, MSTN, MTMR11, MUC15, MX1, MYO3B, MYOF, MYOZ2, N4BP2L1, NAALAD2, NAV2, NDRG2, NECAB2, NEFH, NELL2, NEURL1, NID2, NMI, NPAS4, NR4A2, NT5C1B, NUDCD2, NUDT13, NUDT8, NUP210L, NUP62CL, NXNL2, OCA2, OGDHL, OIT3, OLAH, OLFM1, OOSP2, OR2L13, OR2W3, OR3A1, OR51E2, ORAI3, OTOR, PABPC5, PAX7, PCDH17, PCDH8, PCDHB1, PCSK9, PDCD11, PDE4A, PDGFC, PDGFRB, PDGFRL, PDPN, PF4V1, PGAP1, PGAP4, PGBD5, PGK2, PHF11, PHLDA3, PIGR, PIGW, PITPNM2, PITX3, PLA2G2A, PLAGL1, PLCH2, PLEKHG4, PLEKHH2, PLS3, PLSCR1, PLXNC1, PNMA2, PNMT, POF1B, PPARG, PPARGC1B, PPEF2, PPFIA2, PPM1K, PRAMEF10, PRDM16, PRKG2, PROS1, PROX1, PRR14L, PRRX2, PRSS16, PSG4, PTGS2, PTPRD, PXDNL, PXT1, QPCT, QRFPR, RAB32, RASSF9, RBFOX3, RBM43, REG4, RFPL1, RFPL2, RFPL3, RFTN1, RFX6, RGS1, RGS17, RNF152, RNF17, RNF212, RNF217, ROR2, RPRM, RTN4RL2, S100A9, S1PR3, SALL3, SAMD9, SAMHD1, SCAMP5, SCGB1A1, SCML2, SCUBE3, SDK1, SEMA3A, SEMA3C, SEMA3D, SERP2, SERPINA11, SERPINA7, SERPINB5, SERTAD4, SFRP1, SH2D1A, SH3BGRL2, SH3GL2, SHE, SHISAL1, SHOC1, SI, SIGLEC10, SIMC1, SIPA1L2, SKAP1, SLC13A1, SLC16A11, SLC16A5, SLC22A4, SLC28A3, SLC35D3, SLC3A1, SLC40A1, SLC46A2, SLC6A14, SLC6A2, SLC6A3, SLC7A7, SLCO1B3, SLFN11, SLFN13, SLIT2, SLITRK5, SNTG2, SOX2, SPAG11B, SPAG6, SPAG9, SPANXN3, SPARC, SPINK4, SPRR1B, SPTSSB, SRGAP3, SRGN, SST, SSTR2, ST3GAL5, ST6GALNAC1, ST7, STAC, STAT6, STK33, STXBP6, SULF2, SUSD4, SYN2, SYT13, TAAR1, TAC1, TAFA1, TAS2R42, TCEAL2, TDRD5, TENM1, TENM4, TENT5D, TEX55, TFF1, TGFA, TGFBI, THSD1, TIGD4, TIMP1, TIMP3, TIMP4, TLL2, TLR4, TLR8, TM4SF20, TMEM119, TMEM121B, TMEM130, TMEM154, TMEM176B, TMEM178A, TMEM204, TMEM71, TNFRSF8, TPO, TRANK1, TREM2, TRHDE, TRIM38, TRIM58, TRMT9B, TRPA1, TRPC4, TRPM4, TSGA10IP, TSHZ3, TSPAN19, TSPYL6, TUBB2B, TXNIP, UBASH3B, UGT2B15, UNC45B, UNC5D, UROC1, USH2A, VSNL1, WBP2NL, WFDC1, WFDC10A, WIF1, WNT16, WNT2, WNT8A, WT1, XCL1, XCL2, XKRX, ZC4H2, ZCCHC12, ZDBF2, ZMAT1, ZMAT4, ZNF469, ZP2, ZPBP2

Column: pone.0024950.s002.xls-up-regulated_miRNA_s_targets-Supplementary_Table_S2a_List_of_target_genes_of_up-regulated_miRNAs_as_predicted_via_the_Microcosm_database
Caption: 49 out of 55 down-regulated miRNAs and for 47 out of 49 up-regulated miRNAs (**Table S2**)  List of target genes of up-regulated and down-regulated miRNAs as predicted via the Microcosm database. (XLS)  Click here for additional data file
Genes (2417): AAMP, AARS2, AARSD1, ABCA8, ABCC10, ABCC11, ABCC12, ABCC2, ABCC6, ABCD1, ABCD2, ABCG5, ABHD1, ABHD11, ABRAXAS2, ABTB2, ACACB, ACADL, ACADVL, ACBD4, ACBD6, ACE, ACE2, ACHE, ACKR3, ACO1, ACOT7, ACOX2, ACP1, ACP2, ACSL1, ACSS2, ACTA1, ACTB, ACTC1, ACTL6B, ACTN1, ACTR3B, ACYP1, ADAM21, ADAM9, ADAMTS12, ADAMTS6, ADAMTSL1, ADARB2, ADAT2, ADCK1, ADCY3, ADD3, ADGRF1, ADGRG4, ADHFE1, ADORA2B, ADRB1, AEN, AFAP1L2, AFG1L, AGA, AGBL2, AGBL5, AGGF1, AGMAT, AGO2, AGT, AGXT, AHR, AIDA, AIRE, AKAP1, AKAP8, AKAP8L, AKR1B1, AKR7A2, ALDH3B2, ALDH4A1, ALDH8A1, ALDOB, ALG13, ALG14, ALG6, ALKBH3, ALPL, ALS2, AMBN, AMZ2, ANKEF1, ANKHD1, ANKIB1, ANKK1, ANKMY2, ANKRA2, ANKRD10, ANKRD37, ANKRD42, ANKRD44, ANKRD53, ANKS6, ANO2, ANP32B, ANPEP, ANTKMT, ANXA13, ANXA6, AP1S1, APBA2, APBB2, APEX2, APH1B, APIP, APLNR, APOA4, APOBEC3G, APP, APPL2, ARHGAP33, ARHGAP4, ARHGAP40, ARHGAP8, ARHGDIB, ARHGEF15, ARID1B, ARID3A, ARID3C, ARID4B, ARIH1, ARIH2, ARL14, ARL6, ARL6IP1, ARL6IP6, ARMC6, ARMC7, ARMH4, ARPC1A, ARPC3, ARRDC2, ARSA, ASB10, ASB2, ASB4, ASCC1, ASCC2, ASH2L, ASIC1, ASIC2, ASL, ASRGL1, ASS1, ASXL1, ATCAY, ATF2, ATF3, ATG4C, ATIC, ATL1, ATOH1, ATOH7, ATOSA, ATOX1, ATP10A, ATP1B1, ATP2A2, ATP2B2, ATP2B3, ATP4B, ATP5F1C, ATP6AP2, ATP6V0A4, ATP6V0C, ATP6V1D, ATP6V1G1, ATP8A1, ATP8A2, ATP8B3, ATP9A, ATPAF2, ATRNL1, ATXN10, ATXN7, AUTS2, AXDND1, B3GLCT, B3GNT2, B4GALT6, B4GALT7, BABAM2, BACC1, BAD, BAG2, BAG3, BAIAP2L2, BAK1, BARD1, BARHL2, BARX1, BBOX1, BBS1, BBS10, BBS9, BCAS2, BCAS4, BCDIN3D, BCL11A, BCL2A1, BCL3, BCL7A, BECN1, BEST3, BEX3, BICC1, BICRA, BIN2, BIN3, BIVM, BKGD, BLOC1S3, BLOC1S4, BLTP2, BMAL2, BMP15, BMP2K, BMPR1B, BMS1, BNIP3, BNIPL, BOLA2, BORA, BPIFA2, BPIFB3, BPNT2, BRD8, BRD9, BRF2, BRI3BP, BRINP2, BRIP1, BRIX1, BRMS1L, BTBD3, BTBD6, BTG3, BUB3, C10orf88, C11orf52, C11orf58, C18orf21, C1GALT1, C1QTNF9, C1S, C1orf162, C1orf174, C1orf74, C2, C22orf15, C22orf23, C22orf31, C3orf38, C4orf36, C5AR1, C5orf34, C6orf118, C7orf25, C8B, C8G, C8orf34, C8orf76, C9orf43, C9orf72, C9orf78, C9orf85, CAB39, CABLES1, CABP4, CACNA1B, CACNA1S, CACNB1, CACNG1, CACNG3, CACTIN, CAD, CADPS, CADPS2, CALCA, CALCB, CALHM3, CALM1, CALML4, CAMK1, CAMK2N1, CAMSAP3, CAPG, CAPN13, CAPN3, CARS1, CASC3, CASP6, CATSPER1, CATSPERG, CATSPERT, CAV3, CBLL1, CBLL2, CBY1, CC2D2B, CCDC106, CCDC14, CCDC22, CCDC28B, CCDC34, CCDC60, CCDC71, CCDC92, CCKBR, CCN1, CCN5, CCNA1, CCNB1, CCNC, CCNE2, CCNG1, CCNK, CCS, CCT4, CCT6B, CD101, CD180, CD226, CD247, CD248, CD276, CD300LF, CD3E, CD5L, CD79A, CD8A, CD99, CDA, CDAN1, CDC16, CDC37, CDC40, CDCA2, CDH10, CDH20, CDH4, CDH7, CDIPT, CDK10, CDK18, CDK2, CDK2AP2, CDK5RAP1, CDK5RAP2, CDK5RAP3, CDK8, CDKAL1, CDKL4, CDKN2A, CDKN2B, CDKN2D, CDKN3, CDO1, CDS1, CDX1, CDX2, CEACAM21, CELF5, CENATAC, CENPH, CENPK, CENPM, CENPN, CEP112, CEP128, CEP170, CEP170B, CEP19, CEP250, CEP55, CEP57L1, CEP70, CES5A, CFAP157, CFAP410, CFAP46, CFAP47, CFAP61, CFAP91, CFHR3, CGA, CHAD, CHAF1A, CHCHD1, CHCHD6, CHD9, CHEK2, CHGB, CHN1, CHRDL1, CHRNA9, CHRNB1, CHST13, CHST14, CHST2, CHST4, CHST9, CHTOP, CIB3, CIDEA, CILP, CIRBP, CKB, CKMT2, CLCF1, CLCN1, CLDN9, CLDND2, CLEC3B, CLIC5, CLK3, CLN5, CLP1, CLVS2, CMKLR2, CMPK1, CNDP1, CNFN, CNGA3, CNIH3, CNMD, CNNM4, CNR2, CNRIP1, CNTN6, CNTNAP1, COA6, COASY, COG2, COG4, COL11A2, COL13A1, COL25A1, COL4A2, COL5A1, COL9A3, COMMD8, COPA, COPB1, COPS9, COPZ1, COQ10A, COQ10B, COQ8B, CORIN, COX10, COX11, COX7C, COXFA4L3, CPA2, CPA3, CPA4, CPNE8, CPS1, CPSF1, CPSF4, CPT2, CPXM2, CRB1, CRB3, CRBN, CRCT1, CREB3L4, CRELD1, CRIP2, CRIPT, CRISP1, CRLF2, CRLF3, CRMP1, CRTAM, CRTAP, CRYBA4, CRYBB1, CSAG2, CSF3, CSN2, CSNK1E, CSNK1G3, CTBP2, CTCF, CTF1, CTH, CTHRC1, CTNNA1, CTNND2, CTRC, CTSF, CTSW, CTU1, CWF19L1, CXCR2, CYB5A, CYB5D2, CYB5R2, CYB5R4, CYP24A1, CYP2F1, CYP39A1, CYP4A11, CYP4A22, CYP4B1, CYP4F8, CYP8B1, CYSLTR1, CYTL1, DAB1, DAD1, DARS1, DBH, DBNL, DBR1, DCC, DCDC2B, DCLRE1C, DCN, DCP1A, DCP1B, DCTN1, DCUN1D2, DCUN1D5, DDIT4, DDIT4L, DDX17, DDX25, DDX27, DDX39A, DDX42, DDX43, DDX55, DDX59, DEAF1, DEFA6, DEFB110, DEFB119, DEGS1, DENND2B, DEPP1, DERA, DERL3, DET1, DGLUCY, DHODH, DHRS7, DHX16, DHX40, DHX57, DIAPH1, DIAPH2, DIMT1, DIP2B, DIPK1B, DISP1, DISP3, DIXDC1, DLEC1, DLG2, DLGAP3, DMP1, DMPK, DMRT1, DMRT3, DNAAF19, DNAAF5, DNAH3, DNAJC11, DNAJC13, DNAJC18, DNAJC30, DNASE1L2, DNASE2B, DNMT3L, DOC2A, DOCK6, DPEP1, DPH2, DPH6, DPM2, DPP6, DPP8, DPYS, DPYSL3, DPYSL5, DQX1, DRAM2, DRC3, DRG2, DSG4, DTL, DTNA, DTNB, DTWD2, DTX2, DUSP11, DVL2, DYNC1H1, DYNC1I1, DYNLL1, DYNLRB2, DYNLT2, E2F3, EAPP, ECE1, ECH1, ECHS1, ECM2, ECPAS, EDDM3B, EDF1, EED, EEF1A1, EFCAB5, EFEMP1, EFHC2, EFHD2, EGF, EGLN3, EGR4, EHBP1L1, EHD1, EIF2AK3, EIF3B, EIF3D, EIF3L, EIF4EBP1, EIF4G2, EIF5AL1, ELAPOR1, ELAVL2, ELAVL4, ELMOD1, ELOVL1, EMB, EMC2, EMC6, EMD, EMID1, EMILIN1, EML1, EML2, ENPEP, ENTPD1, ENTPD3, ENTPD5, ENTR1, ENTREP1, EPB41, EPHA5, EPO, EPS15L1, EPSTI1, ERAL1, ERCC4, ERCC5, ERFE, ERGIC1, ERH, ESF1, ESM1, ESPL1, ESPN, ESR2, ESYT1, ESYT3, ETFA, ETNK1, EVC2, EXD2, EXO1, EXOC1, EXOC3L4, EXOC6B, EXOSC2, EZH2, F3, F5, FAHD1, FAIM, FAM110A, FAM114A2, FAM131A, FAM174A, FAM20A, FAM216A, FAM24B, FAM3A, FAM3B, FAM76A, FAM81B, FAM89B, FANCG, FANCI, FAP, FAR2, FARP1, FASTKD2, FASTKD3, FASTKD4, FAT4, FBLN2, FBN3, FBXL12, FBXL14, FBXL3, FBXL7, FBXL8, FBXO22, FBXO32, FBXO34, FBXO43, FBXO6, FCER1A, FDXR, FEZF2, FGD5, FGF10, FGF14, FGF18, FGF22, FGF4, FGFRL1, FHIP2A, FHL3, FHOD1, FHOD3, FKBP8, FLNA, FLT4, FMNL1, FN1, FNDC4, FOCAD, FOLR2, FOXA2, FOXC1, FOXH1, FOXJ1, FOXP3, FPGT, FRA10AC1, FRAS1, FRK, FRMD4B, FRMD6, FRRS1L, FRS2, FRS3, FRYL, FSAF1, FSCN3, FSHB, FST, FSTL5, FUCA1, FUCA2, FUS, FUT3, FYB1, FYN, FZD8, GABARAPL2, GABRA1, GABRA6, GABRB1, GADL1, GAGE4, GAL3ST1, GAL3ST2, GAL3ST3, GALE, GALK1, GALNT10, GALNT11, GALNT13, GALNT14, GALNT16, GALNT5, GALNT6, GALR1, GAPT, GAPVD1, GAR1, GAREM2, GAS2, GATA1, GATA3, GATA6, GATAD1, GATM, GBA3, GBGT1, GBX2, GCA, GCAT, GCC2, GCHFR, GCLC, GCNT3, GCNT4, GDE1, GDF10, GDPD2, GEMIN5, GEMIN6, GET1, GET4, GFM1, GFM2, GFOD2, GFRA1, GGA3, GGT5, GIGYF1, GINM1, GIPC1, GJA5, GJB1, GJB5, GJC2, GKAP1, GLA, GLIPR2, GLO1, GLRX2, GMPR, GMPS, GNAL, GNG3, GNG5, GNL2, GNL3, GNPDA1, GNPDA2, GNPNAT1, GOLGA5, GOLGB1, GPATCH4, GPHA2, GPKOW, GPR12, GPR137C, GPR176, GPR20, GPR39, GPR50, GPR65, GPR75, GPRC5C, GRHL1, GRHL3, GRIA3, GRM4, GRM8, GRP, GRSF1, GSDME, GSPT1, GSTCD, GTF2E1, GTF2E2, GTF2F1, GTF3A, GTF3C5, GTPBP1, GTPBP3, GTPBP8, GTSF1, GUCA1C, GUCD1, GUCY1B1, H2AZ1, H2AZ2, H3C1, HAMP, HAPLN2, HAS1, HAUS1, HAVCR1, HBEGF, HCLS1, HCRTR1, HDAC1, HDAC5, HDAC8, HDHD5, HEATR1, HEATR4, HEATR5A, HERC2, HHATL, HHIPL2, HIBCH, HID1, HIF1A, HIF3A, HINFP, HLA-DQB2, HMGB4, HNF4A, HNRNPAB, HNRNPL, HNRNPUL1, HOOK2, HOXA2, HOXC6, HOXC9, HOXD1, HPCAL1, HPN, HPS6, HRG, HRH4, HS3ST2, HS6ST3, HSD17B12, HSF2, HSH2D, HSPA12B, HSPA5, HTN1, HTN3, HTR1E, HYAL1, HYLS1, ID3, IDE, IDH3G, IDO2, IER3, IFI35, IFI6, IFNA4, IFRD2, IFT56, IGBP1, IGFBP2, IGFL3, IGSF10, IGSF11, IGSF22, IGSF6, IHO1, IKBKE, IL12RB1, IL12RB2, IL13, IL13RA2, IL16, IL17RA, IL18, IL18BP, IL1RAPL2, IL21R, IL22RA2, IL31, IL33R, IL36B, IL3RA, IMP4, IMPA2, IMPDH2, IMPG1, INAVA, INCENP, ING1, ING2, ING3, INPP4A, INPP5B, INPP5F, INTS11, INTS13, INTS14, INTS15, INTS6, INTS7, IPO11, IPO13, IPO4, IQCH, IQSEC1, IRF2, IRF3, IRF5, IRS4, IRX5, ISCA2, ISG20, ISLR2, ISOC2, ITGA11, ITGA2B, ITGA7, ITGAD, ITGB1, ITGB5, ITIH5, ITK, ITPRID2, JADE2, JAG2, JAM2, JCAD, JHY, JKAMP, JMJD1C, KAT5, KBTBD4, KCMF1, KCNAB2, KCNH4, KCNH6, KCNJ14, KCNK15, KCNK6, KCNK7, KCNK9, KCNMB4, KCNN1, KCNN2, KCNQ2, KCNQ3, KCNS3, KCTD13, KCTD17, KCTD19, KCTD4, KCTD5, KCTD6, KDELR1, KDELR2, KDM2B, KDM3A, KEAP1, KHDRBS3, KHK, KIAA0753, KIAA1217, KIAA1328, KIF16B, KIF1B, KIF20A, KIF2B, KIF2C, KIF3A, KIF5A, KIFAP3, KIRREL2, KIRREL3, KLB, KLC3, KLF1, KLF5, KLHL1, KLHL13, KLHL14, KLHL32, KLHL4, KLHL6, KLK10, KLKB1, KMT2B, KNDC1, KNL1, KRT15, KRT33B, KRT82, KTN1, L2HGDH, L3MBTL1, L3MBTL3, LACTB, LAGE3, LAMA5, LAMB2, LAMC3, LAMP2, LAMTOR1, LAMTOR3, LAPTM4A, LARS1, LASP1, LBR, LCN2, LCT, LDB1, LEF1, LENG9, LGALS1, LGALS3BP, LGI1, LHX1, LHX5, LHX8, LIF, LIMA1, LIN7B, LINGO2, LIPF, LIPH, LIPI, LMBRD2, LMF1, LMNA, LMNB1, LMO1, LMO7, LMTK3, LNX1, LOX, LOXL1, LPCAT1, LPCAT2, LRATD1, LRCH3, LRGUK, LRIF1, LRIG2, LRPAP1, LRRC1, LRRC25, LRRC32, LRRC49, LRRC9, LRRFIP1, LRRFIP2, LRRIQ3, LRRN1, LRRTM1, LRRTM2, LSM14A, LSM14B, LTAP1, LTB, LTBP1, LTK, LUC7L3, LUZP1, LXN, LY6G5B, LY9, LYLDT1, LYN, LYSMD2, MAD1L1, MAF, MAF1, MAG, MAGIX, MAK, MAL, MAMDC2, MAMDC4, MAML2, MAML3, MAN1A1, MAN1B1, MAN2C1, MAP1LC3A, MAP2K4, MAP3K11, MAP3K12, MAP4K5, MAP7D1, MAP9, MAPDA, MAPK12, MAPK15, MARCHF9, MARS2, MARVELD2, MASP2, MAST1, MAST4, MASTL, MATK, MATN3, MBD5, MCCC2, MCF2, MCM2, MCM3, MCM5, MCM8, MCMDC2, MCOLN3, MCPH1, MCUR1, MDFI, MDH2, MDK, MEAF6, MECP2, MED12, MED17, MED18, MED25, MED30, MEIOB, MEIS1, MEOX2, MEPCE, MEPE, METAP2, METTL1, METTL22, METTL4, MFAP3, MFGE8, MFHAS1, MFSD2A, MFSD8, MGST1, MIA2, MICAL1, MICALL2, MIER1, MIF, MIGA2, MIMS1, MINDY2, MITD1, MKRN3, MKX, MLF2, MLH1, MLPH, MMD, MMP1, MMP11, MMP19, MMP2, MMP3, MMS22L, MND1, MNS1, MNX1, MOAP1, MOCOS, MON1A, MON1B, MORN1, MORN3, MORN4, MORN5, MOSPD3, MOV10, MPC1, MPHOSPH6, MPLKIP, MPP4, MPPE1, MPST, MRAP, MRAP2, MRAS, MRM3, MRPL12, MRPL13, MRPL15, MRPL19, MRPL2, MRPL21, MRPL22, MRPL24, MRPL37, MRPL4, MRPS18A, MRPS23, MRPS30, MRPS9, MRRF, MRS2, MRTFA, MS4A12, MSH3, MSH5, MSMO1, MSR1, MST1R, MT-ATP6, MT-CO2, MT-ND3, MT-ND5, MT4, MTBP, MTG2, MTHFD1L, MTHFD2, MTMR1, MTMR10, MTMR12, MTO1, MTOR, MTTP, MUC20, MUC4, MUC6, MUS81, MVD, MX1, MXRA5, MYBBP1A, MYCBP2, MYDGF, MYH1, MYH6, MYH9, MYL3, MYLK, MYO1F, MYO5C, MYO7B, MYT1, MYT1L, NAA30, NAA35, NAALAD2, NACA, NADSYN1, NAGS, NAP1L4, NAT14, NBEAL1, NBPF12, NCAPD2, NCKAP1, NCOA3, NCOR1, NCSTN, NDEL1, NDP, NDST2, NDUFB3, NDUFB5, NDUFS2, NDUFS8, NECAB3, NEDD4L, NEIL1, NEIL2, NEK2, NEK3, NELL1, NENF, NES, NEU4, NEUROD1, NFE2L2, NFKB1, NFKB2, NFKBIZ, NFS1, NFX1, NGB, NGF, NHP2, NID2, NIFK, NINJ1, NIT2, NKAPD1, NKD1, NKX2-4, NKX2-5, NKX6-1, NLRP4, NME3, NME6, NME7, NME9, NMNAT1, NMT1, NOC4L, NOD1, NODAL, NOL4L, NOPCHAP1, NOSIP, NOTUM, NOVA2, NPAS3, NPFFR1, NPHP1, NPL, NPM2, NPPB, NPPC, NPR1, NPTX1, NPY1R, NR1D1, NR1H2, NR1I3, NR2E1, NR2F2, NR2F6, NR5A1, NREP, NRTN, NSL1, NSUN3, NSUN7, NT5DC1, NT5DC3, NTN4, NTSR2, NUBPL, NUDC, NUDT13, NUDT16L1, NUDT17, NUDT2, NUDT3, NUDT5, NUDT8, NUF2, NUFIP1, NUP210, NUP37, NUP58, NUTM2B, NXF1, NXPE3, NXT2, NYX, OAF, OASL, OBI1, OC90, OCEL1, ODAD2, ODAPH, OLFML2A, OLFML2B, OLIG3, OR10J1, OR13J1, OR2M5, OR4F15, OR7G1, OR8U1, OR9G9, ORAI3, OSBPL11, OSBPL9, OSGEPL1, OSR2, OTC, OTOGL, OTP, OVGP1, OVOL2, P2RX1, P2RX2, P2RY10, P2RY6, PACS2, PACSIN3, PAFAH1B3, PAIP2, PAK1IP1, PANK3, PAQR3, PAQR9, PARD6A, PARL, PARP1, PARP16, PARP6, PARVA, PAX1, PAX6, PAXBP1, PBLD, PCBP1, PCCA, PCDH11Y, PCDH20, PCDH8, PCDH9, PCED1A, PCLAF, PCP4, PCSK5, PCSK9, PCTP, PDC, PDE3A, PDE4A, PDE4DIP, PDE7A, PDE9A, PDF, PDGFRB, PDGFRL, PDIA2, PDIA3, PDIA5, PDLIM1, PDLIM3, PDSS1, PDSS2, PDZD8, PDZK1, PDZK1IP1, PDZRN3, PDZRN4, PEBP1, PEMT, PER1, PERP, PEX10, PEX14, PEX3, PFDN2, PFDN4, PFDN6, PFKL, PGA3, PGA4, PGA5, PGAM2, PGBDF, PGGHG, PGPEP1, PGR, PHB1, PHF5A, PHKA2, PHLPP2, PHOX2A, PHTF1, PHYHD1, PI16, PI4K2B, PI4KA, PIAS4, PIGA, PIGC, PIGG, PIGT, PIGW, PIK3C2A, PIK3C3, PIK3CA, PIK3CB, PIK3CD, PIK3R2, PIK3R4, PIK3R5, PIKFYVE, PINK1, PIP5K1B, PIP5K1C, PIR, PISD, PIWIL1, PKD1L1, PKD2L2, PKLR, PLAAT2, PLAAT4, PLAC8L1, PLAGL2, PLAT, PLCB3, PLCD4, PLCG1, PLCH2, PLCXD2, PLD2, PLD3, PLD4, PLEKHA3, PLEKHB1, PLEKHF1, PLEKHG3, PLEKHG5, PLEKHO1, PLEKHS1, PLIN3, PLN, PLOD2, PLOD3, PLPP5, PLSCR2, PLXDC2, PLXNB2, PLXND1, PMCH, PMEL, PMM2, PNKP, PNMA1, PNPLA2, PNPLA3, PNRC1, POC1A, POGLUT2, POLA2, POLD4, POLE, POLE3, POLK, POLN, POLR1C, POLR2B, POLR2C, POLR2D, POLR2E, POLR2H, POLR2L, POP4, POPDC3, POSTN, POU2F2, POU3F3, PP2D1, PPA1, PPARGC1B, PPDPF, PPEF2, PPFIA2, PPHLN1, PPIB, PPID, PPIE, PPIL1, PPIL3, PPIL6, PPP1R13L, PPP1R14A, PPP2R5C, PPP4C, PPP4R2, PPP6R1, PPWD1, PRAME, PRDM16, PRDM5, PRDM6, PRDX2, PRDX5, PREX2, PRICKLE1, PRIM1, PRIM2, PRIMA1, PRKAA1, PRKACG, PRKG2, PRKN, PRMT2, PRMT2IP, PRMT7, PROK1, PROM2, PROP1, PRORP, PROZ, PRPF31, PRPF39, PRPF6, PRPSAP1, PRRC1, PRRC2A, PRRG2, PRRG3, PRRG4, PRRT3, PRY, PSMB7, PSMC1, PSMD13, PSMD9, PSME1, PSORS1C2, PSTK, PSTPIP1, PTCHD3, PTF1A, PTGDS, PTGER4, PTGFRN, PTP4A3, PTPA, PTPDC1, PTPN14, PTPN18, PTPN23, PTPRR, PTTG1IP, PUM2, PURB, PYGO1, PYHIN1, QRSL1, QSOX2, RAB10, RAB13, RAB20, RAB27A, RAB38, RAB40C, RAB5IF, RABAC1, RABGAP1L, RABGGTB, RAC1, RACGAP1, RACK1, RAD51C, RAD54L2, RAF1, RAI14, RALY, RAN, RANBP6, RANGAP1, RAPGEF3, RAPGEF4, RARB, RARS1, RARS2, RASA2, RASD1, RASGEF1C, RASGRF1, RASL11A, RBL2, RBM24, RBM27, RBM5, RBP5, RBP7, RCC1, RCN1, RCN3, RDH16, RDX, RECK, RELA, RELB, RELL2, REPS1, RET, REXO2, RFC4, RFESD, RFT1, RFTN1, RFX2, RFX4, RFX5, RFX6, RFXANK, RGPD3, RGPD4, RGS1, RGS14, RGS17, RGS2, RGS9, RHAG, RHOB, RHOBTB1, RHOD, RHOG, RHPN2, RIC1, RING1, RIOK2, RIOX2, RIPOR1, RIT1, RLN3, RMDN2, RMI2, RNF111, RNF113B, RNF114, RNF157, RNF17, RNF19B, RNF207, RNF208, RNF214, RNF220, RNF44, RNF5, RNF7, RNH1, RNLS, ROBO3, ROS1, RPAIN, RPL23A, RPP14, RPP21, RPRD2, RPRML, RPS12, RPS27, RPS6KA5, RPS9, RPUSD3, RRAD, RRS1, RS1, RSAD1, RSBN1L, RSRP1, RTP2, RTRAF, RTTN, RUMY2, RUSC2, RUSF1, RUVBL1, RUVBL2, RWDD2A, RXFP4, RYK, RYR3, S100A5, S100PBP, SAAL1, SACK1C, SACK1F, SAMD14, SAMD3, SAP30, SAXO5, SAYSD1, SBDS, SCAF11, SCAMP2, SCAMP4, SCAPER, SCG2, SCML4, SCN11A, SCN2A, SCN9A, SCO2, SCRG1, SCYL1, SDAD1, SDCBP2, SDF2L1, SEC11A, SEC14L3, SEC16B, SEC23A, SEC23IP, SEC24D, SEC61B, SEH1L, SELENOF, SELENOK, SELENOP, SELL, SEMA3A, SEMA3C, SEMA5B, SENP8, SEPTIN12, SEPTIN3, SERF1A, SERPINA3, SERPINA4, SERPINB5, SERPINC1, SERPINE1, SERPINF1, SERTAD4, SESN2, SETD1A, SETD1B, SETD2, SETD5, SEZ6L2, SF3A2, SF3B1, SF3B4, SFR1, SGCG, SGCZ, SGTA, SH3BP5L, SH3GL1, SH3GL3, SH3GLB1, SH3RF3, SHC3, SHISA4, SHLD1, SHROOM1, SHROOM4, SHTN1, SIGIRR, SIGLEC10, SIM2, SIN3A, SIPA1L3, SIRAL1, SIRAL2, SIX1, SKP1, SLAIN2, SLC15A2, SLC16A10, SLC16A7, SLC16A8, SLC17A5, SLC20A1, SLC22A6, SLC22A8, SLC23A3, SLC24A5, SLC25A1, SLC25A18, SLC25A33, SLC25A40, SLC26A6, SLC26A9, SLC27A4, SLC27A6, SLC28A1, SLC33A1, SLC33A2, SLC34A1, SLC35A2, SLC35F3, SLC36A4, SLC39A3, SLC39A7, SLC39A9, SLC3A1, SLC40A1, SLC44A3, SLC45A1, SLC4A11, SLC4A1AP, SLC4A2, SLC5A1, SLC5A9, SLC66A3, SLC67A2, SLC6A16, SLC7A3, SLC9A4, SLC9C1, SLIT3, SLMAP, SLX4, SLX9, SMARCA1, SMARCA2, SMARCA5, SMARCD2, SMC4, SMG1, SMG8, SMPD2, SMPX, SMUG1, SMYD3, SNAI3, SNCA, SNCAIP, SNED1, SNRNP200, SNRNP40, SNRPB2, SNRPD1, SNU13, SNX21, SNX4, SNX6, SNX7, SORCS1, SORD, SOX17, SOX2, SOX21, SOX7, SP5, SPACA5, SPAG1, SPAG5, SPAG7, SPAG9, SPARCL1, SPATA46, SPATA6L, SPATS2, SPC25, SPEG, SPIC, SPINK7, SPINT1, SPON2, SPOP, SPPL2B, SPRR1A, SPRR3, SPSB1, SPTLC1, SQSTM1, SRA1, SRI, SRM, SRMS, SRP9, SRR, SRRD, SSBP1, SSBP4, SSH1, SSR1, SSTR3, SSUH2, ST14, ST3GAL3, ST3GAL5, ST6GALNAC4, ST8SIA6, STAB2, STAM2, STARD6, STAU2, STIL, STING1, STK38, STK38L, STK4, STMN1, STMN3, STOML1, STON1, STRA6, STRADA, STRAP, STX1B, SUCLA2, SUGT1, SULF2, SULT1A1, SUMF2, SUPT16H, SUSD3, SV2C, SVBP, SWSAP1, SYDE1, SYDE2, SYN2, SYN3, SYNDIG1L, SYNE2, SYNE3, SYNPO, TAAR2, TAC1, TACC3, TACR1, TADA3, TAF10, TAF13, TAF1C, TAF2, TAF5L, TANC2, TAP1, TAS1R2, TAS2R1, TASOR, TBATA, TBC1D10C, TBC1D20, TBC1D22A, TBC1D9, TBCC, TBCD, TBCE, TBCK, TBX15, TCEAL6, TCEAL7, TCERG1, TCF4, TCF7L1, TCHP, TCP1, TDO2, TDP1, TDRD3, TEFM, TEK, TEKT3, TENM2, TENT2, TENT5B, TEX30, TEX35, TEX55, TFAP4, TFB2M, TFF2, TGM6, THBS1, THG1L, THOC2, THOC5, THOC6, THOC7, THTPA, TIAL1, TICAM2, TICRR, TIGAR, TIGD3, TIMM10B, TIMM17B, TIMM29, TIMM9, TINAGL1, TIPE2, TIRAP, TJP3, TKFC, TLNRD1, TLR3, TLR5, TLX1, TLX3, TM4SF20, TMC1, TMC2, TMC5, TMC6, TMCO6, TMED1, TMED4, TMED5, TMEM100, TMEM126B, TMEM128, TMEM143, TMEM14A, TMEM151A, TMEM165, TMEM17, TMEM175, TMEM177, TMEM178A, TMEM237, TMEM252, TMEM256, TMEM33, TMEM39B, TMEM40, TMEM41B, TMEM51, TMEM52, TMEM54, TMEM59, TMEM60, TMEM63A, TMEM65, TMEM74, TMEM86A, TMEM9B, TMLHE, TMPO, TMPRSS13, TMSB10, TMTC4, TMUB1, TNF, TNFAIP3, TNFRSF14, TNFSF10, TNIP1, TNR, TNXB, TOB1, TOGARAM1, TOP3A, TOR1AIP1, TOR1B, TOR2A, TP53, TP53I13, TPD52, TPD52L1, TPH2, TPI1, TPK1, TPM3, TPRG1L, TRADD, TRAF3IP2, TRAF7, TRAIP, TRAPPC14, TRAPPC2L, TREML1, TREX1, TRHR, TRIB2, TRIM14, TRIM21, TRIM7, TRIM73, TRIM74, TRIP11, TRMT10A, TRMT10C, TRNT1, TRPA1, TRPM6, TRPV5, TSC2, TSEN15, TSGA10IP, TSLIG3B, TSPAN11, TSPAN15, TSPAN16, TSPAN32, TSPAN8, TSPAN9, TTC16, TTC29, TTC32, TTC4, TTC7A, TTC8, TTC9C, TTLL4, TTR, TUBGCP3, TUSC2, TWF1, TXK, TXN2, TXNDC12, TXNRD3, TYW2, U2AF1, UAP1, UBASH3A, UBE2D4, UBE2T, UBOX5, UBQLN2, UBR4, UCN, UFM1, UFSP2, UGGT2, ULK1, UNC50, UNC5C, UNC79, UNC93A, UPF3B, UPK1A, UPK3A, UPP1, UQCC2, UQCRB, UQCRC2, URB2, USB1, USF1, USP21, USP30, USP34, USP42, USP45, USP53, USP6NL, UST, UTP20, UTP4, UTS2B, UXS1, VAC14, VAMP3, VCAM1, VDAC1, VEGFC, VENTX, VLDLR, VMA12, VMA22, VPS11, VPS18, VPS36, VPS52, VPS53, VPS8, VRTN, VSX1, WARS2, WAS, WASHC5, WDR1, WDR13, WDR20, WDR43, WDR44, WDR47, WDR49, WDR53, WDR55, WDR59, WDR6, WDR64, WDR70, WDR75, WDR83, WDR89, WFDC11, WFDC8, WFS1, WLS, WNK2, WNT1, WNT10A, WNT9A, WRNIP1, XKRX, XPA, XPC, XRN2, XYLT1, YARS1, YPEL3, YTHDC1, YTHDF2, YWHAE, YY1AP1, ZBP1, ZBTB18, ZBTB22, ZBTB24, ZBTB3, ZBTB32, ZBTB35, ZC3H11D, ZC3H12A, ZC3H3, ZCCHC10, ZCCHC24, ZCCHC4, ZCCHC8, ZDHHC14, ZDHHC24, ZEB2, ZFAND2B, ZFAND4, ZFHX2, ZFP36, ZFYVE1, ZFYVE26, ZMAT4, ZMAT5, ZMYM1, ZMYM6, ZMYND8, ZNF100, ZNF114, ZNF143, ZNF19, ZNF20, ZNF207, ZNF219, ZNF280C, ZNF32, ZNF367, ZNF44, ZNF444, ZNF503, ZNF621, ZNF638, ZNF644, ZNF654, ZNF655, ZNF669, ZNF684, ZNF691, ZNF710, ZNF711, ZNF714, ZNF740, ZNG1A, ZNG1B, ZNG1F, ZNHIT2, ZNHIT6, ZPBP, ZSCAN16, ZSWIM2
